Paper: PMC7954801
Gene lists read by software from the paper's tables and supplementary files (Rummagene). Names were converted to human gene symbols, whatever the organism studied; row order is not kept.

Column: 41467_2021_21801_MOESM7_ESM.xlsx-Table_S3_GSM_IDS_TF_ChIP_Data-Transcription_factor
Caption: The RNA-seq data generated in this study can be found in GEO: GSE16**5**  Supplementary Data 5
Genes (782): DOT1L ZNF581 CBFA2T3 TBX3 CHD5 MED1 HINFP ZNF236 FOXO4 HES5 HOXA5 HMGN1 SPI1 ZNF395 MAFG RUNX1 CBX4 BTAF1 NR1D1 RNF2 ZNF3 ZFX DLX4 SP3 CBX5 TEAD2 PRDM4 ZBTB2 E2F1 TFAP2A SMC1A HOXB8 NCOR2 ZNF281 TAT ERF NR5A2 USF1 BMI1 MAFF CEBPB MEIS2 XRN2 KAT2B ING5 SOX17 ZNF705G BARX1 NFYC FERD3L KLF11 CGGBP1 PAF1 SOX2 TBXT GTF2I OTX2 GATA6 RBCK1 PRDM11 HSF1 MECP2 TFDP1 MSX2 IKZF1 HOXC9 KLF10 HEYL ZEB1 HOXB4 FOXF1 MYBL1 DRAP1 BAHD1 MNT DMC1 PITX3 ATF5 PITX1 TP73 CBX6 MBD2 SOX3 PRDM14 JUNB CBX8 HAND1 RUNX1T1 FOXA1 MYF5 ALX4 ETV4 GFI1 HHEX PALB2 SMAD2 NFE2 TLX1 ATRX SATB1 TCFL5 EED CTBP1 SALL4 CHD7 BACH1 HEY1 MYOG HOXC8 ELF3 DMRT1 BRF2 NR0B2 KDM5A NPAT RAG2 STAT6 TFCP2 PAX5 TCF12 PPARG EBNA1BP2 PRDM1 NR1I2 HOXA13 TET2 ELL2 NCAPG PBX1 GRHL2 TSHZ1 MYBL2 SOX10 ZNF83 ZNF711 TWIST1 MZF1 HOXB6 CDX1 BCOR YY1 TAF15 DLX2 KDM3A ZBTB33 PHF20 SIN3A FOXD2 ELF1 NFIL3 CREB3L2 MAFK RARG CDK9 PHF6 HOXC11 ZNF76 LHX3 SNAI1 AHR NFIC TRIM28 EPOP FOXP2 LARP7 LMNB1 SP1 ELK4 SMAD1 ASH2L FOXM1 HOXA4 EWSR1 STAT5B SMARCC2 PDX1 CBX1 ARID1B CHD2 STAT1 HES4 GTF3C2 NCOA1 HDAC8 ZBED4 ZIC2 ID3 TOP2B TRPS1 GLIS1 IRX2 NFAT5 BACH2 BRF1 MXI1 ZNF250 DPPA2 SP7 MED12 GLI2 GATA1 JUN EGFR CBX2 GRHL1 MYC ZNF274 HOXB5 CASZ1 IRX5 TLE3 LIN9 FOXO3 CDK2 NR1H2 DR1 NFKB1 RBL1 NR2F6 LHX5 HIC2 SGF29 ATF1 H1-5 MXD3 ARNT ZBTB4 CCNT2 EZH2 JMJD6 CTNNB1 LCOR ZNF639 FEV HDAC1 BRD1 POU5F1 RFX5 CEBPE NCOA3 NKX2-8 MIXL1 RARA RFX2 NR4A1 HDAC6 KAT5 ZBTB10 PBX3 SOX15 JUND WDR5 EHMT2 RBL2 POU3F2 TEAD4 NFYB ZMIZ1 ARID1A HMGA1 DBP MSX1 HESX1 UBP1 SNAI2 HOXD1 HES7 SIX5 TRRAP MAX H2AZ1 NR1H3 ETV7 MEF2C NCOR1 CHRM2 ARRB1 TCF21 BCL3 NR3C2 GTF2F1 KDM5C SMARCC1 ZKSCAN1 GFI1B IRX3 PBX2 SMC3 IRF2 HIVEP3 ZNF217 CDK12 CLOCK DLX1 L3MBTL2 FOXG1 KDM4C RELA ID1 FOXP1 ASCL2 DLX6 GTF2B PPARGC1A FOXA2 ETS1 JARID2 GCG NFIB NELFA USF2 GATA4 IRF1 HES2 ATF3 ZNF384 PAX2 ATF6 RAC3 JAZF1 IRF8 HSF2 KMT2B BACC1 TCF7L1 SALL2 BRCA1 SP4 MEIS3 SRCAP HES1 H2AX GLI3 SND1 HAND2 EMX1 STAG1 ING2 RXRG FOXQ1 ID2 KDM6B GABPA SOX4 NFATC3 TERF1 ARID3A POLR2B CDK7 POLR3D RAG1 MEIS1 SOX9 KLF6 HCFC1 DICER1 SMAD3 SMN1 GTF3C1 NFE2L3 ZNF92 STAT4 TRIM24 CHD3 MRE11 HOXA2 RYBP ARNT2 ZFP42 ZZZ3 LEF1 KAT8 SPIB PCF11 ZNF263 BRD7 ELK3 IKZF5 E2F7 HDAC3 NR4A2 FOS ZNF12 GRHL3 AFF4 ZBTB7A TTF2 HOXA10 ARID3B RFX7 PPARD PAX3 SF1 IRF5 TBP NKX2-3 HECTD1 FOXH1 ADNP2 RING1 PPARA RORA IRF9 DNMT1 DDX21 CEBPZ NFE2L1 CDC5L MTA3 IRF4 LHX2 F2RL1 ATF2 MTF1 LEO1 MEF2B SMC4 HIRA RBBP5 NEUROD1 RAD21 MYB PAX6 BATF3 ZBTB17 ESRRA E2F8 CEBPD MLLT1 NKX2-2 NKX2-1 SPDEF EZH1 NR2E3 XRCC4 TGIF1 DNMT3B EBF1 SOX11 ELF4 HMGN3 KLF4 ZNF750 KLF13 VDR ELF2 CARM1 SMAD5 CBFB HNF1A ZNF423 GZF1 HOXB1 OVOL2 BATF TERF2 ETV1 TFE3 TFAM SFPQ TFAP2C TOP1 TBX5 LHX6 KDM2B POU2F1 EOMES FOXF2 ATF4 BRD4 ZNF84 HOXB7 MYF6 NR2F1 SMARCA4 TAL1 NME2 BCL11A PCGF6 HNF1B ONECUT1 CEBPG TEAD1 CTBP2 TBL1X ISL1 ELK1 POLR3A CAMTA2 KLF1 KDM4A ATF7 NFYA ID4 CDX2 GLIS3 CHD4 PCGF5 CDK6 ERCC2 DKK1 HJURP PCGF2 TCF7L2 MLLT3 SNAPC4 ERCC6 SNAPC5 HOXD9 ERCC3 GATA3 NR2F2 ZNF644 POLR2M NCAPG2 ZNF407 GLYR1 NR3C1 AR SAP30 SIRT3 RUNX3 LMTK3 ATOH1 MEOX2 ELL OTX1 ISL2 BRD3 RBPJ ZNF266 HOXA7 POLR3G KAT7 FOXK2 FOSL2 TP63 ELF5 TFEB ZNF521 TBX21 ADNP GMEB1 INO80 PRAME TAF1 TOX4 FOXA3 MXD1 ZFHX3 CIITA JDP2 RELB CREBL2 LMO1 BHLHE41 HOXB13 SREBF2 DAXX GAPDH PARP1 NFATC1 FOXK1 FOSB KDM1B NFATC4 SUPT5H FANCD2 HOXD4 GATAD1 ASH1L NKX6-1 KMT2D SMAD4 EP400 BRD2 HOXD11 EPAS1 NFKB2 LRWD1 AEBP2 ZFAT E2F3 TAF3 ESR1 SNAPC2 NIPBL BARHL1 NEUROG3 BBX PLAG1 AFF1 REST ATF7IP SREBF1 MITF GMEB2 SRF PML KMT2A XBP1 THAP1 NHLH1 RAX2 YBX1 MAZ CHD8 SSRP1 CTCF LMX1A AHCTF1 RFX1 STAT5A DMRT2 FOXO1 ZMYND11 DYRK1A SMARCB1 BCAT1 CBX7 MSC ETS2 KLF9 HOXA11 CREM FOXC1 RCOR1 MAFB BDP1 AUTS2 FOXP3 CDK8 MYH11 BCL6 NEUROG2 POU2F2 TTF1 BCLAF1 HOXB2 DDX5 PCGF1 HNRNPL TBL1XR1 GREB1 HOXC13 CEBPA BHLHE40 MYOD1 LYL1 BMAL2 YBX3 ETV5 USP49 SUZ12 JMJD1C KLF5 HOXC6 HDAC2 RUNX2 ZBTB7B LDB1 IRF3 TCF4 CREB3 TDRD3 TAF7 INTS3 GPS2 EGR1 NEUROD2 SKI CREB1 POLR3GL CHD1 CIC REPIN1 FLI1 FOSL1 NKX3-1 E2F4 CREB3L1 MAF EVX1 HNF4A ETV6 CBX3 BTF3 ZNF165 EP300 HIF1A HOXD13 E2F2 DCP1A ZBTB39 DEK MYNN SCML2 ZNF143 RB1 MEF2D HOXA9 STAT3 WRNIP1 SNAPC1 KLF15 MECOM IGF1R LMO2 E2F6 TP53 MAP2K1 KDM5B CUX1 TFDP2 CREBBP SETDB1 SETD1A ZC3H8 MBD4 PATZ1 GATA2 CTCFL NR2C2 CREB3L4 STAT2 KLF3 TOE1 LMX1B EHF HOXA6 MBD3 LHX4 NOTCH1 PGR NRF1 DNMT3A PROX1 MAPK1 TET3 ASCL1 NELFE NANOG FOXJ2 GLIS2 HSF4 SIRT6 NFE2L2 NSD2 RLF STAG2 CASP8AP2 THAP4 NKX2-5 UBTF ARID2 MYCN TCF7 KDM1A KCMF1 SP2 ZNF486 HNF4G EGR2 VEZF1 HIVEP1 BARX2 POLR2A THAP11 LMNA PHF8 MEF2A RXRA GLI1 EPO ZNF280D SRC DDIT3 ZNF706 BMAL1 HBP1 PSIP1 HOXA1

Column: 41467_2021_21801_MOESM4_ESM.xlsx-Hepatocytes-Gold-Standard_Network; 41467_2021_21801_MOESM4_ESM.xlsx-Hepatocytes-Unnamed_1
Caption: we collected four experimentally validated, manually curated gold-standard networks of embryonic stem cells (ESCs)31, hepatocytes3**2**  Supplementary Data 2
Genes (6): CREB1 FOXA2 HNF4A HNF1A USF1 ONECUT1
